Gene lists read by software from the paper's tables and supplementary files (Rummagene). Names were converted to human gene symbols, whatever the organism studied; row order is not kept.

Genes (5): AVP, CYP2E1, HDAC5, NPY, TACR1
Column: v1.xml-Table_6_2-Gene_symbol

Paper: PMC4280079
